Paper: PMC11344467
Source: Rummagene, which extracts columns of genes from supplementary tables. Genes are given as human symbols even where the study used another organism, and not in the table's order.

Column: 12903_2024_Article_4740.nxml-Table_2-Target
Genes (17): AKT1, CASP3, CYCS, EGFR, ESR1, ESR2, FOS, HIF1A, IGF1R, IGF2, MAPK3, MMP2, MMP9, PTGS2, SIRT1, TP53, VEGFA

Column: 12903_2024_Article_4740.nxml-Table_3-Target
Genes (16): AKT1, CASP3, CYCS, EGFR, ESR1, ESR2, FOS, HIF1A, IGF1R, IGF2, MAPK3, MMP2, PTGS2, SIRT1, TP53, VEGFA
